Paper: PMC4695334 (part 2 of 2)
Gene lists read by software from the paper's tables and supplementary files (Rummagene). Names were converted to human gene symbols, whatever the organism studied; row order is not kept.

Column: mmc2.xls-MDA_24h_TGFb-Control_DEG-Symbol
Genes (1187): AAMDC, AATF, ABCA1, ABCA3, ABCB9, ABCC2, ABHD17C, ABL1, ABLIM1, ACACB, ACBD5, ACCS, ACLY, ACOX2, ACP6, ACSS2, ACTA2, ACTG2, ADA, ADAM19, ADAM8, ADAMTS1, ADAMTS6, ADD1, ADD3, ADIRF, ADM, ADORA2B, ADPRM, ADRB2, ADTRP, AFAP1, AFAP1L2, AGA, AGO2, AGR2, AGTRAP, AHNAK2, AHR, AIG1, AIM2, AKNAD1, AKR1B1, AKR1B10, AKR1C3, AKR1C4, ALDH3A1, ALDH3A2, ALDH3B1, ALDH7A1, ALOX5AP, ALPK2, ALS2, AMT, AMTN, ANAPC13, ANGPTL2, ANGPTL4, ANKLE2, ANKMY2, ANKRD1, ANKRD10, ANKRD12, ANKRD13A, ANKRD28, ANKRD29, ANXA10, ANXA8, ANXA8L1, AOPEP, AP1G2, AP1S2, AP2B1, APBB1IP, APCDD1L, AQP11, ARFGAP1, ARHGAP10, ARHGAP22, ARHGDIB, ARHGEF2, ARID3A, ARID5B, ARK2N, ARL6IP1, ARL6IP5, ARMCX1, ASAP3, ASB1, ASB9, ASPHD2, ASS1, ATAD3A, ATOH8, ATOSB, ATP1A1, ATP6V0E2, ATP9A, ATXN7L2, AUP1, AXIN2, B2M, B3GALT4, B9D1, BACH2, BAIAP2, BANF1, BASP1, BATF3, BBOX1, BBS2, BCAR3, BCAS4, BCAT1, BCCIP, BCL11A, BEX3, BFSP1, BHLHE40, BIRC3, BLTP3B, BMF, BMP2, BMP4, BMP6, BMPR1B, BNIP5, BPGM, BTBD10, BTN3A1, BTN3A2, BYSL, C10orf90, C1QTNF6, C1orf115, C1orf198, C3orf52, C5, CABLES2, CACHD1, CALB2, CALD1, CALR, CALU, CAMK2N1, CAPN5, CARD19, CARMIL3, CASP1, CASP6, CAT, CAV1, CAVIN2, CAVIN3, CBR3, CCDC106, CCDC24, CCDC32, CCDC80, CCN2, CCNB2, CCNE1, CCRL2, CCT2, CD14, CD58, CD9, CDA, CDC25B, CDC42EP3, CDC42EP4, CDC42SE1, CDCA3, CDH4, CDK19, CDK5R1, CDK6, CDKN3, CDR2L, CELF6, CELSR2, CENPF, CEP95, CERK, CERS6, CETN2, CFAP144, CFAP206, CFAP45, CFP, CGB5, CGB7, CHCHD7, CHN2, CHRNA9, CHST15, CHST3, CILK1, CITED2, CKAP2, CMBL, CMKLR1, CMTM8, CNIH3, CNKSR3, COBLL1, COL13A1, COL17A1, COL1A1, COL27A1, COL4A1, COL4A2, COL4A5, COL4A6, COL5A1, COL6A3, COMMD7, COQ7, CPA4, CPNE8, CPVL, CRACR2B, CRADD, CRISPLD2, CSF1R, CSF2RA, CSRNP1, CTDSP2, CTDSPL, CTH, CTNNAL1, CTNNBIP1, CTNS, CTSA, CTSD, CTSH, CTSL, CTSV, CUTA, CYB561, CYB561A3, CYB5A, CYFIP2, CYGB, CYP17A1, CYP1B1, CYP26B1, CYP27A1, CYP2A13, CYP4V2, CYTH4, D2HGDH, DAG1, DBNDD1, DDIAS, DDX21, DDX56, DENND2A, DENND2B, DESI1, DHRS1, DHRS2, DHRS4, DHX40, DKC1, DKK3, DLGAP4, DLGAP5, DLK2, DNAAF3, DNAJB5, DNER, DNM1L, DNPH1, DNTTIP1, DOCK10, DOCK11, DOCK2, DPYSL2, DPYSL3, DRC2, DSG2, DST, DUSP1, DUSP16, DUSP4, DUSP6, DVL1, DYSF, E2F7, EBLN1, EBP, ECH1, ECHDC2, ECSCR, EDIL3, EDN1, EFEMP1, EFHD1, EFNA1, EFR3B, EIF3D, EIF4G1, ELK3, ELL2, EMC1, EMP1, EMP3, ENO4, ENPP1, ENTR1, EPAS1, EPB41L4B, EPHA4, EPHB2, EPHX4, EPS8, EPSTI1, ERCC8, ERGIC1, ERMP1, ESM1, ESYT1, ESYT2, ETFB, ETS2, ETV1, ETV4, ETV5, EVA1A, EVA1C, EXOC6, EYA1, EZR, F13A1, F2RL1, FAH, FAM111A, FAM149B1, FAM151B, FAM184A, FAM24B, FASTKD4, FBXO15, FBXO32, FBXO45, FERMT1, FERMT2, FGGY, FHIP2B, FHL1, FHL3, FHOD3, FIG4, FLNC, FLOT2, FLRT3, FMN2, FN1, FNDC3A, FNIP2, FOSL1, FOXA2, FOXA3, FOXF2, FOXN3, FOXO3, FOXO4, FOXQ1, FOXS1, FRMD6, FSTL1, FSTL3, FTH1, FTL, FTSJ1, FUCA1, FURIN, FXR2, FYRD1, FZD2, FZD7, FZD8, G0S2, G6PD, GADD45A, GADD45B, GALM, GALNT1, GAS2L1, GAS2L3, GATAD2A, GBP2, GCA, GFOD1, GGA2, GJA1, GJB2, GK, GKAP1, GLI2, GLIPR1, GLMP, GMFG, GMIP, GNG11, GNG2, GNL3, GNPDA1, GNS, GPAM, GPR150, GPR157, GPR162, GPSM2, GRAMD4, GRPEL1, GSAP, GSDMD, GSTA4, GSTK1, GSTM1, GSTM2, GSTO1, GUSB, GYG1, GZMB, HAGH, HAS3, HASPIN, HAUS7, HBEGF, HCCS, HDGFL3, HECW2, HELZ2, HEY2, HIBADH, HIVEP1, HJURP, HLA-DMA, HMGA1, HMGB3, HMGN5, HMMR, HMOX1, HMSD, HNMT, HNRNPAB, HOMER2, HOXB7, HPCAL1, HPS3, HPS4, HSD3B7, HSF2BP, HSPA5, HTN3, HYAL4, HYLS1, IDH1, IDNK, IFI16, IFI27L1, IFI35, IFI44L, IFIH1, IFIT1, IFIT2, IFIT3, IFITM1, IFITM2, IFITM3, IGDCC4, IGF1R, IGF2R, IGFBP1, IGFBP4, IGFBP6, IL18R1, IL1A, IL32, IL33R, IL6, IMPA2, INAVA, INF2, INPP4B, INSC, IPO4, IQCK, IRF1, IRF2BPL, IRF7, IRS1, IRS2, IRX3, IRX5, ISG20, ITGA3, ITGA5, ITGAV, ITGB1, ITGB2, ITGB4, ITGB5, ITM2B, ITM2C, ITPKA, ITPR1, ITPRID2, ITPRIP, IVNS1ABP, JADE2, JAG1, JARID2, JMJD6, JUN, JUNB, KARS1, KAT2B, KAZALD1, KBTBD11, KCNF1, KCNN4, KCNS3, KCTD11, KDM6B, KIAA1217, KIAA1671, KIF20A, KLF12, KLF9, KLHDC9, KLHL18, KLHL4, KPNA7, KRT17, KRT18, KRT34, KRT7, KRT8, KRT80, KYNU, LAMA3, LAMA5, LAMB2, LAMB3, LAMC2, LARP6, LBH, LCTL, LDHD, LEF1, LHB, LIAT1, LIFR, LIMA1, LMBRD1, LMCD1, LMNTD2, LMTK3, LONP1, LOXL4, LPAR1, LPIN1, LRATD2, LRIG1, LRMDA, LRP10, LRP3, LRP4, LRP5, LRRC20, LRRC26, LRRC8C, LSS, LTA4H, LTBP2, LTBP4, LYPLA1, LYSMD2, MACF1, MACO1, MAD1L1, MAFB, MAFF, MAGEA11, MAGI1, MAMDC2, MANSC1, MAP2K1, MAP2K6, MAP3K1, MAP3K5, MAPKAP1, MARCKSL1, MARF1, MARS2, MB21D2, MBNL1, MBNL2, MBOAT2, MBP, MCRIP1, MCTP1, MED24, MEF2C, MELTF, MERTK, METRN, MEX3B, MFAP2, MGST1, MICAL2, MICALL1, MICOS10, MID1, MIDEAS, MIF4GD, MIOS, MKNK2, MLLT11, MNDA, MOB3B, MOXD1, MPP4, MPRIP, MRPL3, MSANTD3, MSN, MST1, MTG1, MTHFD1L, MTMR11, MVB12A, MVP, MX1, MXD1, MXD4, MYC, MYCT1, MYL9, MYLIP, MYO10, MYO5C, MYOF, MYOM3, NAA38, NACA2, NAV3, NBEA, NCAPD2, NCK2, NCOR1, NCOR2, NCS1, NDE1, NDP, NDST1, NDUFA12, NEDD4L, NEK2, NET1, NFE2L3, NFIX, NGF, NHERF1, NIBAN1, NIFK, NINJ1, NIP7, NIPA1, NIPAL1, NLGN1, NLRP3, NME3, NOD2, NOLC1, NOP16, NOP58, NPAS2, NPC2, NPIPB3, NQO1, NR2C2AP, NR2F1, NR2F2, NR3C2, NRIP1, NRP1, NT5DC1, NT5DC2, NTHL1, NUCB1, NUDCD1, NUDT7, NUP155, NUP205, NUSAP1, NXT1, NYNRIN, OAS1, OAS2, OCIAD2, ODAD3, ODAPH, ODC1, OLFM4, OLFML3, OPTN, OR52N2, OR7G3, OSBP2, OSBPL10, OSBPL1A, OSR1, OTUB2, OTUD1, OTULINL, P2RX6, P2RY6, P3H2, P4HA2, P4HTM, PADI3, PADI4, PAFAH1B3, PAG1, PAK6, PARD6A, PARN, PARP10, PARP14, PARP4, PARP9, PARVB, PATL2, PBX3, PCBP4, PCDH20, PCDH7, PCGF1, PCOLCE2, PCSK9, PDCD2L, PDGFA, PDGFB, PDGFC, PDGFRA, PDK4, PDLIM1, PDLIM7, PDPR, PEA15, PECAM1, PECR, PEG10, PELO, PERP, PFN2, PGM5, PHF21A, PHKB, PHLDA1, PHLDA2, PHLDB1, PHYH, PIERCE1, PIEZO2, PIK3CD, PILRB, PIMREG, PIR, PLA2G4C, PLAT, PLAU, PLAUR, PLCB1, PLCD3, PLCD4, PLCE1, PLCXD1, PLD5, PLEK2, PLEKHG4, PLGRKT, PLIN2, PLOD2, PLPP3, PLSCR4, PMEPA1, PMM2, PNP, PODXL, POLD2, POLM, POLR3G, PORCN, PPARG, PPARGC1A, PPIL1, PPM1H, PPP1R13L, PPP1R14B, PPP1R3C, PPP1R9A, PPRC1, PRAG1, PRCD, PRDM8, PRDX2, PRKAB2, PRKCE, PROS1, PROSER2, PRR5L, PRTFDC1, PRXL2A, PSMB10, PSMB9, PSMD12, PSMD2, PSME1, PSRC1, PTGER4, PTGR1, PTGS2, PTHLH, PTPRF, PTPRK, PTPRR, PTTG1, PUS1, PVR, PWWP2A, PWWP3B, PYCARD, PYCR1, PYGB, PYROXD2, RAB27A, RAB27B, RAB37, RAB38, RALB, RBM47, RBMS3, RBPJ, RCAN2, RCN3, RELA, RER1, RESF1, RETREG1, REV3L, RFTN1, RFX5, RGCC, RGL1, RGS10, RGS4, RHBDF1, RHBDF2, RHOB, RHOJ, RIC8A, RIGI, RIIAD1, RIMS4, RIN1, RIN2, RIPK4, RNASET2, RND3, RNF182, RNFT2, RNLS, ROPN1L, RPL26L1, RPL36A, RPS24, RPS6KA2, RPS7, RRAD, RRAGB, RRAS2, RRP1, RRP8, RSL1D1, RSPH3, RSPRY1, RTN1, RUSC2, S100A3, S100A4, S100A6, SAAL1, SACK1A, SACS, SALL3, SASH1, SCG5, SCIN, SCLY, SDC1, SDCBP, SDCCAG8, SDF2L1, SDR16C5, SEC61G, SELENOI, SELENOK, SEMA3A, SEMA4C, SEMA5A, SEMA6C, SERPINB1, SERPINE1, SERPINI1, SERTAD2, SFR1, SGCA, SGCE, SGK1, SGSH, SGSM2, SH2D2A, SH3BGRL, SH3BP4, SH3BP5L, SH3KBP1, SH3PXD2A, SH3PXD2B, SH3RF1, SH3TC2, SHANK3, SHISA2, SHKBP1, SHTN1, SIK1, SIPA1L2, SIRPA, SLAIN1, SLC10A6, SLC12A4, SLC16A2, SLC20A1, SLC22A5, SLC25A30, SLC26A2, SLC27A1, SLC29A1, SLC2A12, SLC35E3, SLC37A2, SLC38A11, SLC38A6, SLC43A3, SLC4A11, SLC50A1, SLC52A2, SLC66A3, SLC67A1, SLC68A1, SLC6A9, SLC7A5, SLC7A6, SLCO4A1, SLITRK4, SLITRK6, SMAD7, SMIM19, SMOX, SMPX, SNAI2, SNAP25, SNTB1, SNX2, SNX21, SNX30, SOCS2, SOHLH1, SORCS2, SORT1, SOWAHC, SOX13, SOX18, SOX21, SOX4, SOX9, SPCS3, SPDL1, SPG7, SPHK1, SPINT2, SPOCK1, SPRED1, SPRY1, SPSB1, SPTLC3, SQOR, SQSTM1, SRGAP1, SRGN, SRPRA, SRPX, SRRD, SRSF10, SSBP1, SSBP2, SSH1, SSPN, SSR3, ST3GAL1, ST3GAL5, ST6GALNAC5, ST8SIA1, STAMBPL1, STAT4, STC1, STEAP1, STEAP3, STMN3, STOML2, STRADB, STX1A, STX3, SULT1B1, SUOX, SVIL, SYNE2, SYNE3, SYNJ2, SYT11, SYT17, SYTL2, SYTL4, TACC2, TAF1D, TAF4B, TAGLN, TAGLN2, TAGLN3, TANC2, TARS1, TBC1D2B, TBC1D8, TBXAS1, TCEA3, TCEAL7, TCF4, TCN1, TENT5C, TES, TFAP2C, TFPI2, TGFA, TGFB2, TGFBI, TGFBR2, TGFBR3, THBS1, THBS3, THEM6, THOP1, TIAM2, TIMM21, TIMM8A, TLN1, TLR5, TM4SF1, TM4SF19, TM7SF2, TM7SF3, TMEM131, TMEM145, TMEM14A, TMEM154, TMEM158, TMEM164, TMEM17, TMEM177, TMEM39B, TMEM71, TMEM88, TMEM8B, TMEM91, TMT1B, TNFAIP3, TNFRSF12A, TNFRSF14, TNFRSF21, TNIK, TOM1, TOP2A, TOP6BL, TOX2, TPM2, TRAF5, TRAM2, TRAPPC10, TRAPPC6A, TRIB2, TRIM2, TRIM27, TRIM68, TRIM8, TRIML2, TRIO, TRIOBP, TRMT5, TRNP1, TRPT1, TSC22D1, TSGA10IP, TSHZ1, TSPAN7, TST, TSTD1, TTPAL, TUBA4A, TUBB2B, TUBB6, TUBGCP2, TUFT1, TWSG1, TXNDC12, TXNL4B, UAP1L1, UBA6, UBE2C, UBE2E3, UBE2L6, UBN1, UBXN2B, UCK2, UGP2, ULK1, UQCC1, UQCC4, VAMP8, VASH1, VASH2, VASN, VAT1L, VEZF1, VGLL3, VIP, VIPR1, VKORC1L1, VPS9D1, VRK1, VSTM2L, VWA5A, WDR43, WDR54, WDR74, WFDC10B, WFDC3, WLS, WNT5B, WWC1, WWTR1, XBP1, XIRP2, YIF1A, YRDC, ZBED4, ZC2HC1C, ZC3H12A, ZC3H12C, ZFP69B, ZFYVE27, ZG16B, ZIC2, ZMIZ2, ZNF143, ZNF185, ZNF467, ZNF672, ZNF675, ZNF787, ZNF821, ZNRD2, ZPR1, ZSCAN31

Column: mmc2.xls-MDA_24h_TGFb-Control_DEG-Gene_refseq
Genes (1186): AAMDC, AATF, ABCA1, ABCA3, ABCB9, ABCC2, ABHD12, ABHD17C, ABL1, ABLIM1, ACACB, ACBD5, ACCS, ACLY, ACOX2, ACP6, ACSS2, ACTA2, ACTG2, ADA, ADAM19, ADAM8, ADAMTS1, ADAMTS6, ADD1, ADD3, ADIRF, ADM, ADORA2B, ADPRM, ADRB2, ADTRP, AFAP1, AFAP1L2, AGA, AGO2, AGR2, AGTRAP, AHNAK2, AHR, AIG1, AIM2, AKNAD1, AKR1B1, AKR1B10, AKR1C3, AKR1C4, ALDH3A1, ALDH3A2, ALDH3B1, ALDH7A1, ALOX5AP, ALPK2, ALS2, AMT, AMTN, ANAPC13, ANGPTL4, ANKLE2, ANKMY2, ANKRD1, ANKRD10, ANKRD12, ANKRD13A, ANKRD28, ANKRD29, ANXA10, ANXA8, ANXA8L1, AOPEP, AP1G2, AP1S2, AP2B1, APBB1IP, APCDD1L, AQP11, ARFGAP1, ARHGAP10, ARHGAP22, ARHGDIB, ARHGEF2, ARID3A, ARID5B, ARK2N, ARL6IP1, ARL6IP5, ARMCX1, ASAP3, ASB1, ASB9, ASIC2, ASPHD2, ASS1, ATAD3A, ATOH8, ATOSB, ATP1A1, ATP6V0E2, ATP9A, ATXN7L2, AUP1, AXIN2, B2M, B3GALT4, B9D1, BACH2, BAIAP2, BANF1, BASP1, BATF3, BBS2, BCAR3, BCAS4, BCAT1, BCCIP, BCL11A, BEX3, BFSP1, BHLHE40, BIRC3, BLTP3B, BMF, BMP2, BMP4, BMPR1B, BNIP5, BPGM, BTBD10, BTN3A1, BTN3A2, BYSL, C10orf90, C1QTNF6, C1orf115, C1orf198, C3orf52, C5, CABLES2, CACHD1, CALB2, CALD1, CALR, CALU, CAMK2N1, CAPN5, CARD19, CARMIL3, CASP1, CASP6, CAT, CAV1, CAVIN2, CAVIN3, CCDC106, CCDC24, CCDC32, CCDC80, CCN2, CCNB2, CCNE1, CCRL2, CCT2, CD14, CD58, CD9, CDA, CDC25B, CDC42EP3, CDC42EP4, CDC42SE1, CDCA3, CDH4, CDK19, CDK5R1, CDK6, CDKN3, CDR2L, CELF6, CELSR2, CENPF, CEP120, CEP95, CERK, CERS6, CETN2, CFAP144, CFAP206, CFAP45, CFP, CGB5, CGB7, CGB8, CHCHD7, CHN2, CHRNA9, CHST15, CHST3, CILK1, CITED2, CKAP2, CMBL, CMKLR1, CMTM8, CNIH3, CNKSR3, COBLL1, COL13A1, COL17A1, COL1A1, COL27A1, COL4A1, COL4A2, COL4A5, COL4A6, COL5A1, COL6A3, COMMD7, COQ7, CORO7-PAM16, CP, CPA4, CPNE8, CPVL, CRACR2B, CRADD, CRISPLD2, CSF1R, CSF2RA, CSRNP1, CTDSP2, CTDSPL, CTH, CTNNAL1, CTNNBIP1, CTNS, CTSA, CTSD, CTSH, CTSL, CTSV, CUTA, CYB561, CYB561A3, CYB5A, CYFIP2, CYGB, CYP17A1, CYP1B1, CYP26B1, CYP27A1, CYP2A13, CYP4V2, CYTH4, D2HGDH, DAG1, DBNDD1, DDIAS, DDX21, DDX56, DENND2A, DENND2B, DESI1, DHRS1, DHRS2, DHRS4, DHX40, DKC1, DKK3, DLGAP1, DLGAP4, DLGAP5, DLK2, DNAAF3, DNAJB5, DNER, DNM1L, DNPH1, DNTTIP1, DOCK10, DOCK11, DOCK2, DPYSL2, DPYSL3, DRC2, DSG2, DST, DUSP1, DUSP16, DUSP4, DUSP6, DVL1, DYSF, E2F7, EBLN1, EBP, ECH1, ECHDC2, ECSCR, EDIL3, EDN1, EFEMP1, EFHD1, EFNA1, EFR3B, EIF3D, EIF4G1, ELF2, ELK3, ELL2, EMC1, EMP1, EMP3, ENO4, ENPP1, ENTR1, EPAS1, EPB41L4B, EPHA4, EPHB2, EPHX4, EPS8, EPSTI1, ERCC8, ERGIC1, ERMP1, ESM1, ESYT1, ESYT2, ETFB, ETS2, ETV1, ETV4, ETV5, EVA1A, EVA1C, EXOC6, EYA1, EZR, F13A1, F2RL1, FAH, FAM111A, FAM149B1, FAM151B, FAM184A, FASTKD4, FBXO15, FBXO32, FBXO45, FERMT1, FERMT2, FGGY, FHIP2B, FHL1, FHL3, FHOD3, FIG4, FLNC, FLOT2, FMN2, FN1, FNDC3A, FOSL1, FOXA2, FOXA3, FOXF2, FOXN3, FOXO3, FOXO4, FOXP1, FOXQ1, FOXS1, FRMD6, FSTL1, FSTL3, FTH1, FTL, FTSJ1, FUCA1, FURIN, FXR2, FYRD1, FZD2, FZD7, FZD8, G0S2, G6PD, GADD45A, GADD45B, GALM, GALNT1, GAS2L1, GAS2L3, GATAD2A, GBP2, GCA, GFOD1, GGA2, GJA1, GJB2, GK, GKAP1, GLI2, GLIPR1, GLMP, GMFG, GMIP, GNG11, GNG2, GNL3, GNPDA1, GNS, GPAM, GPR150, GPR157, GPR162, GPSM2, GRAMD4, GRPEL1, GSAP, GSDMD, GSTA4, GSTK1, GSTM1, GSTM2, GSTO1, GUSB, GYG1, GZMB, HAGH, HAS3, HAUS7, HBEGF, HCCS, HDGFL3, HECW2, HELZ2, HEY2, HIBADH, HIVEP1, HJURP, HLA-DMA, HMGA1, HMGB3, HMGN5, HMMR, HMOX1, HMSD, HNMT, HOMER2, HOXB7, HPCAL1, HPS4, HSD3B7, HSF2BP, HSPA5, HTN3, HYAL4, HYLS1, IDH1, IDNK, IFI16, IFI27L1, IFI35, IFI44L, IFIH1, IFIT1, IFIT2, IFIT3, IFITM1, IFITM2, IFITM3, IGDCC4, IGF1R, IGF2R, IGFBP1, IGFBP4, IGFBP6, IL18R1, IL1A, IL32, IL33R, IL6, IMPA2, INAVA, INF2, INPP4B, INSC, IPO4, IQCK, IRF1, IRF2BPL, IRF7, IRS1, IRS2, IRX3, IRX5, ISG20, ITGA1, ITGA3, ITGAE, ITGAV, ITGB1, ITGB2, ITGB4, ITGB5, ITM2B, ITM2C, ITPKA, ITPR1, ITPRID2, ITPRIP, IVNS1ABP, JADE2, JAG1, JARID2, JMJD6, JUN, JUNB, KARS1, KAT2B, KAZALD1, KBTBD11, KCNF1, KCNN4, KCNS3, KCTD11, KDM6B, KIAA1217, KIAA1671, KIF20A, KLF12, KLF9, KLHDC9, KLHL18, KLHL4, KPNA7, KRT17, KRT18, KRT34, KRT7, KRT8, KRT80, KYNU, LAMA3, LAMA5, LAMB2, LAMB3, LAMC2, LARP6, LBH, LCTL, LDHD, LEF1, LHB, LIAT1, LIFR, LIMA1, LMBRD1, LMCD1, LMLN, LMNTD2, LMTK3, LONP1, LOXL4, LPAR1, LPIN1, LRATD2, LRIG1, LRMDA, LRP10, LRP3, LRP4, LRP5, LRRC20, LRRC26, LRRC8C, LSS, LTA4H, LTBP2, LTBP4, LYPLA1, LYSMD2, MACF1, MACO1, MACROD2, MAD1L1, MAFB, MAFF, MAGEA11, MAGI1, MAMDC2, MANSC1, MAP2K1, MAP2K6, MAP3K1, MAP3K5, MAPKAP1, MARCKSL1, MARF1, MARS2, MB21D2, MBNL1, MBNL2, MBOAT2, MBP, MCRIP1, MCTP1, MED24, MEF2C, MELTF, MERTK, METRN, MEX3B, MFAP2, MGST1, MICAL2, MICALL1, MICOS10-NBL1, MID1, MIDEAS, MIF4GD, MIOS, MKNK1, MKNK2, MLLT11, MNDA, MOB3B, MOK, MOXD1, MPP4, MPRIP, MRPL3, MSANTD3-TMEFF1, MSN, MTG1, MTHFD1L, MTMR11, MVB12A, MVP, MX1, MXD1, MXD4, MYC, MYCT1, MYH11, MYLIP, MYO10, MYO5C, MYOF, MYOM3, NAA38, NACA2, NAV3, NBEA, NBPF20, NCAPD2, NCK2, NCOR1, NCOR2, NCS1, NDP, NDST1, NDUFA12, NEDD4L, NEK2, NET1, NFE2L3, NFIX, NGF, NHERF1, NIBAN1, NIM1K, NINJ1, NIP7, NIPA1, NIPAL1, NLGN1, NLRP3, NME3, NOD2, NOLC1, NOP16, NOP58, NPAS2, NPC2, NQO1, NQO2, NR2F2, NR3C2, NR6A1, NRIP1, NRP1, NT5DC1, NT5DC2, NTHL1, NUCB1, NUDCD1, NUDT7, NUP155, NUP205, NUSAP1, NXT1, NYNRIN, OAS1, OAS2, OCIAD2, ODAD3, ODAPH, ODC1, OLFM4, OLFML3, OPTN, OR52N2, OR7G3, OSBP2, OSBPL10, OSBPL1A, OSR1, OTUB2, OTUD1, OTULINL, P2RX6, P2RY6, P3H2, P4HA2, P4HTM, PADI3, PADI4, PAFAH1B3, PAG1, PAK6, PARD6A, PARN, PARP10, PARP14, PARP4, PARP9, PARVB, PATL2, PBX3, PCBP4, PCDH20, PCDH7, PCGF1, PCOLCE2, PCSK9, PDCD2L, PDGFA, PDGFB, PDGFC, PDGFRA, PDK4, PDLIM1, PDLIM7, PDPR, PEA15, PECAM1, PECR, PEG10, PERP, PFN2, PGM5, PHF21A, PHKB, PHLDA1, PHLDA2, PHLDB1, PHYH, PHYKPL, PIERCE1, PIEZO2, PIK3CD, PIMREG, PLA2G4C, PLAT, PLAUR, PLCB1, PLCD3, PLCD4, PLCE1, PLCXD1, PLD5, PLEK2, PLEKHG4, PLGRKT, PLIN2, PLOD2, PLPP3, PLSCR4, PMEPA1, PMM2, PNP, PODXL, POLD2, POLM, POLR3G, PORCN, PPARG, PPARGC1A, PPIL1, PPM1G, PPM1H, PPP1R13L, PPP1R14B, PPP1R3C, PPP1R9A, PPRC1, PRAG1, PRCD, PRDM8, PRDX2, PRKAB2, PRKCE, PROS1, PROSER2, PRR5L, PRTFDC1, PRXL2A, PSMB10, PSMB7, PSMB9, PSMD12, PSMD2, PSME1, PSRC1, PTGER4, PTGS2, PTHLH, PTPRF, PTPRK, PTPRR, PTTG1, PUS1, PVR, PWWP2A, PWWP3B, PYCARD, PYCR1, PYROXD2, RAB27A, RAB27B, RAB37, RAB38, RALB, RALGPS1, RBM47, RBMS3, RBPJ, RCAN2, RCN3, RELA, RER1, RESF1, RETREG1, REV3L, RFTN1, RFX5, RFXANK, RGCC, RGL1, RGS10, RGS4, RHBDF1, RHBDF2, RHOB, RHOJ, RIC8A, RIGI, RIIAD1, RIMS4, RIN1, RIN2, RIPK4, RNASET2, RND3, RNF182, RNFT2, RNLS, ROPN1L, RPL26L1, RPL36A-HNRNPH2, RPS24, RPS6KA2, RPS7, RRAD, RRAGB, RRAS2, RRP1, RRP8, RSL1D1, RSPH3, RSPRY1, RTN1, RUSC2, S100A4, S100A6, SAAL1, SACK1A, SACS, SALL3, SASH1, SCG5, SCIN, SDC1, SDCBP, SDCCAG8, SDF2L1, SDR16C5, SEC61G, SELENOI, SELENOK, SEMA3A, SEMA4C, SEMA5A, SEMA6C, SERPINB1, SERPINE1, SERPINI1, SERTAD2, SERTAD4, SFR1, SGCA, SGCE, SGK1, SGSH, SGSM2, SH2D2A, SH3BGRL, SH3BP4, SH3BP5L, SH3KBP1, SH3PXD2A, SH3PXD2B, SH3RF1, SH3TC2, SHANK3, SHISA2, SHKBP1, SHTN1, SIK1, SIPA1L2, SIRPA, SLAIN1, SLC10A6, SLC12A4, SLC16A2, SLC20A1, SLC22A5, SLC25A30, SLC26A2, SLC27A1, SLC29A1, SLC2A12, SLC35E3, SLC37A2, SLC38A11, SLC38A6, SLC43A3, SLC4A11, SLC50A1, SLC52A2, SLC66A3, SLC67A1, SLC68A1, SLC6A9, SLC7A5, SLC7A6, SLC9A7, SLCO4A1, SLITRK4, SLITRK6, SMAD7, SMIM19, SMOX, SMPX, SNAI2, SNAP25, SNTB1, SNX2, SNX21, SNX30, SOCS2, SOHLH1, SORCS2, SORT1, SOWAHC, SOX13, SOX18, SOX21, SOX4, SOX9, SPCS3, SPDL1, SPG7, SPHK1, SPINT2, SPMIP2, SPOCK1, SPRED1, SPRY1, SPSB1, SPTLC3, SQOR, SQSTM1, SRGAP1, SRGN, SRPRA, SRPX, SRRD, SRSF10, SSBP1, SSBP2, SSH1, SSPN, SSR3, ST3GAL1, ST3GAL5, ST6GALNAC5, ST8SIA1, STAMBPL1, STAT4, STC1, STEAP1B, STEAP3, STMN3, STOML2, STRADB, STX1A, STX3, SULT1B1, SUOX, SVIL, SYNE3, SYNJ2, SYT11, SYT17, SYTL2, SYTL4, TACC2, TAF4B, TAGLN, TAGLN2, TAGLN3, TANC2, TARS1, TBC1D2B, TBC1D8, TBXAS1, TCEA3, TCEAL7, TCF4, TCN1, TENM3, TENT5C, TES, TFAP2C, TFPI2, TGFA, TGFB2, TGFBI, TGFBR2, TGFBR3, THBS1, THBS3, THEM6, THOP1, TIAM2, TIMM21, TIMM8A, TLN1, TLR5, TM4SF1, TM7SF2, TM7SF3, TMEM131, TMEM145, TMEM14A, TMEM154, TMEM158, TMEM164, TMEM17, TMEM177, TMEM39B, TMEM71, TMEM88, TMEM8B, TMEM91, TMT1B, TNFAIP3, TNFRSF12A, TNFRSF14, TNFRSF21, TNIK, TOM1, TOP2A, TOP6BL, TOX2, TPM2, TRAF5, TRAM2, TRAPPC10, TRAPPC6A, TRIB2, TRIM2, TRIM27, TRIM68, TRIM8, TRIML2, TRIO, TRIOBP, TRMT5, TRNP1, TRPT1, TSC22D1, TSGA10IP, TSHZ1, TSPAN7, TST, TSTD1, TTPAL, TUBA4A, TUBB2B, TUBB6, TUBGCP2, TUFT1, TWSG1, TXNDC12, TXNL4B, UAP1L1, UBA6, UBE2C, UBE2E3, UBE2L6, UBN1, UBXN2B, UCK2, UGP2, ULK1, UQCC1, UQCC4, VAMP8, VASH1, VASH2, VAT1L, VEZF1, VGLL3, VIP, VIPR1, VKORC1L1, VPS9D1, VRK1, VSTM2L, VWA5A, WDR43, WDR54, WDR74, WFDC10B, WFDC3, WNT5B, WWC1, WWTR1, XBP1, XIRP2, YIF1A, YRDC, ZBED4, ZC2HC1C, ZC3H12A, ZC3H12C, ZFP69B, ZFYVE27, ZG16B, ZIC2, ZMIZ2, ZNF143, ZNF185, ZNF467, ZNF483, ZNF672, ZNF675, ZNF787, ZNF821, ZNRD2, ZPR1, ZSCAN31

Column: mmc2.xls-HCC_3h_TGFb-Control_DEG-Symbol
Genes (19): ANGPTL4, BHLHE40, CDKN2B, ETS2, ID1, ID3, IER3, INAVA, JUNB, LIPG, MEX3B, MNDA, PFKFB3, PMEPA1, RND1, SERPINE1, SIK1, SMAD7, TGFBI

Column: mmc2.xls-HCC_3h_TGFb-Control_DEG-Gene_refseq
Genes (18): ANGPTL4, BHLHE40, ETS2, ID1, ID3, IER3, INAVA, JUNB, LIPG, MEX3B, MNDA, PFKFB3, PMEPA1, RND1, SERPINE1, SIK1, SMAD7, TGFBI

Column: mmc2.xls-HCC_6h_TGFb-Control_DEG-Symbol
Genes (48): ALOX5AP, ANGPTL4, ARHGEF18, BHLHE41, CDKN2B, CSF1R, CST6, CYTH1, DNM3, E2F2, FERMT1, FERMT2, FRMD6, FSTL3, ID3, IGFBP5, INAVA, ITGB6, JAG1, JUNB, LIPG, LRRC8C, MAF, MEX3B, MNDA, MT1A, MT1G, MT1X, MT2A, MTSS1, PAPPA2, PCED1B, PEX11A, PFKFB3, PLEK2, PMEPA1, RBP4, RDH10, RND1, SCG5, SERPINE1, SERPINE2, SKIL, SLC25A19, SLC2A12, TGFBI, TNFAIP8, TUBA4A

Column: mmc2.xls-HCC_6h_TGFb-Control_DEG-Gene_refseq
Genes (46): ALOX5AP, ANGPTL4, ARHGEF18, BHLHE41, CSF1R, CST6, CYTH1, DNM3, E2F2, FERMT1, FERMT2, FRMD6, FSTL3, ID3, IGFBP5, INAVA, ITGB6, JAG1, JUNB, LIPG, LRRC8C, MAF, MEX3B, MNDA, MT1A, MT1G, MT1X, MT2A, MTSS1, PAPPA2, PCED1B, PEX11A, PFKFB3, PLEK2, PMEPA1, RBP4, RND1, SCG5, SERPINE1, SERPINE2, SKIL, SLC25A19, SLC2A12, TGFBI, TNFAIP8, TUBA4A

Column: mmc2.xls-HCC_24h_TGFb-Control_DEG-Symbol
Genes (676): ABCA1, ABCB6, ABHD5, ABLIM3, ACD, ACMSD, ACOX2, ACTN1, ADAM19, ADI1, AGPAT5, AGRN, AGTRAP, AHNAK2, AHSA1, ALG14, ALOX5AP, ALYREF, AMMECR1L, AMT, ANGPTL4, ANKLE2, ANKRD22, ANKRD33, ANKZF1, ANXA8, ANXA8L1, AP2B1, APOBEC3A, ARHGAP21, ARHGAP44, ARHGEF18, ARK2C, ARRB1, ASF1B, ATAD2, ATG3, ATG9A, ATOSB, ATP1B1, AUNIP, B3GLCT, B3GNT2, B4GALT1, BCCIP, BCL2L12, BHLHE41, BIK, BLM, BMP1, BMPR2, BRCA1, BRIX1, BTG1, C15orf61, C1QBP, C1orf74, C3orf52, C5orf34, C9orf152, CACNB3, CACYBP, CAPN12, CARD10, CBLB, CBR3, CCDC18, CCN1, CCNE1, CCNE2, CCP110, CCT7, CD2, CDA, CDC25A, CDC45, CDC7, CDCA2, CDCA3, CDCA5, CDCA7, CDH3, CDK1, CDKN2B, CDKN3, CEACAM1, CEBPA, CEMIP2, CENPH, CENPI, CENPK, CENPN, CENPQ, CEP78, CERCAM, CGN, CGRRF1, CHAF1B, CHAMP1, CHCHD4, CHEK1, CHEK2, CHORDC1, CHRNA5, CIB1, CITED4, CKAP2L, CLK3, CMTM3, CNOT9, COBL, COL17A1, COL5A1, COL7A1, COPS3, COQ2, COQ3, COQ8A, CORO1A, CORO2A, CORT, CPXM1, CSE1L, CSF1R, CSF2, CSMD1, CSPG5, CSRNP1, CST6, CSTA, CSTF3, CTPS1, CTSB, CTSK, CUL7, CYTH1, DBN1, DCBLD2, DCTPP1, DDIAS, DEK, DESI1, DHFR, DIAPH3, DIP2B, DLGAP5, DMBX1, DMTF1, DNAJB2, DNAJC9, DNM3, DNMT1, DPYSL2, DSCC1, DTL, DTYMK, DUSP1, DUT, E2F2, EBLN2, EBNA1BP2, EBPL, EDEM1, EEF1E1, EFEMP1, EFNA1, EIF2B3, ELOVL6, EMG1, EMP1, ENC1, ENDOD1, ENO2, ENPP4, ENSA, EPN3, ERI2, ETS1, EVA1A, EVA1C, EXD3, EXO1, EXOSC2, EXOSC3, FAM111A, FAM181B, FANCB, FANCG, FANCI, FANCL, FAP, FBXO2, FBXO32, FBXO44, FBXO5, FEN1, FERMT1, FERMT2, FHDC1, FIGNL1, FIRRM, FJX1, FLNB, FLRT2, FNDC3B, FOXA1, FOXC1, FRMD6, FSCN1, FSTL3, GAA, GABRP, GADD45A, GALNT12, GART, GEMIN4, GEMIN5, GEMIN6, GFOD1, GFPT2, GGCT, GINS3, GINS4, GJB2, GJB3, GJB6, GLRB, GLS, GMNN, GMPS, GNRHR, GOLT1A, GPATCH4, GPHRB, GPN3, GPR61, GPSM1, GPSM2, GRAMD2A, GRB10, GRWD1, GSN, GSR, GUCA1C, H3C4, H4C3, HADHB, HAUS7, HAUS8, HCFC1R1, HEATR3, HELLS, HELZ, HES1, HES2, HGS, HMMR, HOXC13, HPRT1, HPS4, HSPA4L, HYLS1, IER3, IER5, IFT25, IGF2BP3, IGFBP5, IL17RC, ILDR2, INAVA, INPP4B, INPPL1, IRF1, IRF6, ISG20, ISOC1, ITGA3, ITGA5, ITGA6, ITGAV, ITGB1BP1, ITGB4, ITGB5, ITGB6, JAG1, JAG2, JUN, JUNB, JUP, KCNK2, KCTD6, KDM5B, KHDRBS3, KHNYN, KIF11, KIF23, KLHL24, KLHL8, KNOP1, KNSTRN, KPNA2, KRT16, KRT17, KRT6B, KRT6C, KYNU, LAMA3, LAMB1, LAMB2, LAMB3, LAMC2, LCE2C, LIN52, LIPG, LMCD1, LMNB2, LPCAT2, LRIG1, LRP8, LRR1, LRRC8B, LRRC8C, LSM10, LTBP2, LYAR, LYSMD2, MACF1, MAD2L1, MAF, MAMLD1, MANBA, MANEA, MAP1B, MARCKSL1, MASTL, MATN2, MBOAT2, MCAT, MCL1, MCM10, MCM2, MCM3, MCM4, MCM5, MCM6, MCM7, MCM8, MCRIP2, MED15, MELK, MEX3B, MFAP5, MFSD1, MLH1, MLPH, MMP10, MMP13, MND1, MNDA, MNT, MOCS2, MRE11, MRPL20, MRPL3, MRPL58, MRPS31, MSN, MSRB1, MT1A, MT1F, MT1G, MT1X, MT2A, MTMR11, MTSS1, MUC16, MXD1, MYADM, MYB, MYH14, MYO10, NACC2, NAMPT, NASP, NAV2, NCAPD3, NCAPG, NCOA6, NCOR2, NDC1, NDC80, NDUFA6, NECAP1, NECTIN4, NEIL3, NEK7, NET1, NEURL1B, NEURL3, NHS, NIF3L1, NIFK, NOCT, NOL11, NOLC1, NOP16, NOP56, NOTCH3, NRBP1, NSMCE4A, NT5E, NUDT5, NUMB, NUP107, NUP88, ODC1, OIP5, ORC6, OSBPL10, OSBPL7, OSGEPL1, OXNAD1, P4HA1, P4HA2, PAICS, PAK1IP1, PALMD, PANK2, PARD6A, PARP8, PARPBP, PCED1B, PCLAF, PDCD2L, PDGFB, PDLIM7, PDSS1, PECAM1, PEX11A, PFKFB3, PFKFB4, PFKM, PHF13, PIK3IP1, PIK3R3, PLA1A, PLAU, PLEK2, PLK4, PLOD1, PLOD2, PLXNA3, PMEPA1, PMP22, POC1A, POC5, POFUT2, POLA1, POLA2, POLD4, POLE2, POLQ, POLR1E, POLR3G, POLR3K, PPARD, PPFIBP1, PPP1R13L, PRC1, PRELID1, PRIM1, PRKAB2, PRKCZ, PRMT5, PRR5L, PRSS22, PSIP1, PSMA3, PSMC3IP, PSMG1, PSTPIP1, PTDSS1, PTGR1, PTGS2, PTK7, PTPRE, PTPRR, PYGL, RAB6A, RAB8B, RAC2, RAD51AP1, RAD51C, RAD54B, RALGDS, RANBP1, RAVER2, RBBP8, RDH10, REC8, RFC3, RFC4, RFC5, RIOK1, RIOX2, RMI2, RND1, RNF183, RPL26L1, RPS6KA5, RPS7, RRAS, RRM1, RRM2, RRS1, RSKR, RSRC1, RTL8C, RTN2, RUVBL1, S100A2, S100A7A, SAAL1, SACK1A, SAMD11, SAP25, SCD5, SCG5, SCHIP1, SDC1, SDC4, SDHAF3, SEC14L2, SEH1L, SEMA4B, SERPINA3, SERPINA5, SERPINB5, SERPINE1, SERPINE2, SESTD1, SETBP1, SEZ6L2, SFXN4, SGO1, SH3KBP1, SH3PXD2A, SH3PXD2B, SH3RF1, SHOC1, SIGMAR1, SIK1, SKIL, SKP2, SLC16A3, SLC1A3, SLC25A19, SLC25A33, SLC25A37, SLC27A1, SLC27A2, SLC27A4, SLC40A1, SLC43A3, SLC5A1, SLC6A16, SLC6A8, SMAD7, SMC3, SMC4, SMOX, SNAI2, SNRNP25, SOCS2, SOX4, SOX9, SPAG11B, SPATA31H1, SPC25, SPINT1, SPRR2F, SPRYD4, SPTSSB, SRM, SRRM2, STAMBPL1, STARD7, STX1A, SUCLG1, SULF2, SVIL, TBC1D31, TCP1, TEDC1, TEDC2, TES, TEX2, TEX30, TFDP1, TGFBI, TGM2, THAP10, THBS1, THBS3, THEM6, TIMELESS, TIMM10, TIMM21, TIMM8A, TIPRL, TK1, TMEM126B, TMEM158, TMEM38B, TMEM63B, TMPO, TNC, TNFAIP3, TNFRSF21, TNK2, TNNI2, TOMM5, TOPBP1, TOX3, TP53INP1, TPM2, TRAPPC4, TRIP10, TRIP13, TRMT11, TRMT61B, TRPV6, TRUB1, TSC22D1, TSC22D3, TSEN15, TTF2, TTYH3, TUBA4A, TUBB3, TUBB4B, TUFT1, TULP4, TYMP, TYMS, UBASH3B, UBE2T, UBIAD1, UBR7, UBXN8, UCHL5, UGP2, ULK1, URB2, UTP18, VASP, VEGFB, VIM, VRK1, WDHD1, WDR77, XPR1, YEATS2, YPEL5, ZC3H7A, ZDHHC14, ZFC3H1, ZFP36L1, ZIC2, ZNF212, ZNF281, ZNF438, ZNF644, ZNF709, ZWILCH, ZWINT

Column: mmc2.xls-HCC_24h_TGFb-Control_DEG-Gene_refseq
Genes (669): ABCA1, ABCB6, ABHD5, ABLIM3, ACD, ACMSD, ACOX2, ACTN1, ADAM19, ADI1, AGPAT5, AGRN, AGTRAP, AHNAK2, AHSA1, ALG14, ALOX5AP, ALYREF, AMMECR1L, AMT, ANGPTL4, ANKLE2, ANKRD22, ANKRD33, ANKZF1, ANXA8, ANXA8L1, AP2B1, APOBEC3A_B, ARHGAP21, ARHGAP44, ARHGEF18, ARK2C, ARRB1, ASF1B, ATAD2, ATG3, ATG9A, ATOSB, ATP1B1, AUNIP, B3GLCT, B3GNT2, B4GALT1, BCCIP, BCL2L12, BHLHE41, BIK, BLM, BMP1, BMPR2, BRCA1, BRIX1, BTG1, C1QBP, C1orf74, C3orf52, C5orf34, C9orf152, CACNB3, CACYBP, CAPN12, CARD10, CBLB, CCDC18, CCN1, CCNE1, CCNE2, CCP110, CCT7, CD2, CDA, CDC25A, CDC45, CDC7, CDCA2, CDCA3, CDCA5, CDCA7, CDH3, CDK1, CDKN3, CEBPA, CEMIP2, CENPH, CENPI, CENPK, CENPN, CENPQ, CENPS-CORT, CEP78, CERCAM, CGN, CGRRF1, CHAF1B, CHAMP1, CHCHD4, CHEK1, CHEK2, CHORDC1, CHRNA5, CIB1, CITED4, CKAP2L, CLK3, CMTM3, CNOT9, COBL, COL17A1, COL5A1, COL7A1, COPS3, COQ2, COQ3, COQ8A, CORO1A, CORO2A, CPXM1, CSE1L, CSF1R, CSF2, CSMD1, CSPG5, CSRNP1, CST6, CSTA, CSTF3, CTPS1, CTSB, CTSK, CUL7, CYTH1, DBN1, DCBLD2, DCTPP1, DDIAS, DEK, DESI1, DHFR, DIAPH3, DIP2B, DLGAP5, DMBX1, DMTF1, DNAJB2, DNAJC9, DNM3, DNMT1, DPYSL2, DSCC1, DTL, DTYMK, DUSP1, DUT, E2F2, EBNA1BP2, EBPL, EDEM1, EFEMP1, EFNA1, EIF2B3, ELOVL6, EMG1, EMP1, ENC1, ENDOD1, ENO2, ENOSF1, ENPP4, ENSA, EPN3, ERI2, ETS1, EVA1A, EVA1C, EXD3, EXO1, EXOSC2, EXOSC3, FAM111A, FAM181B, FANCB, FANCG, FANCI, FANCL, FAP, FBXO2, FBXO32, FBXO44, FBXO5, FEN1, FERMT1, FERMT2, FHDC1, FIGNL1, FIRRM, FJX1, FLNB, FLRT2, FNDC3B, FOXA1, FOXC1, FRMD6, FSCN1, FSTL3, GAA, GABRP, GADD45A, GALNT12, GART, GEMIN2, GEMIN4, GEMIN5, GEMIN6, GFOD1, GFPT2, GGCT, GINS3, GJB2, GJB3, GJB6, GLRB, GLS, GMNN, GMPS, GNRHR, GOLT1A, GPATCH4, GPHRB, GPN3, GPR61, GPSM1, GPSM2, GRAMD2A, GRB10, GRWD1, GSN, GSR, GUCA1C, H3C4, H4C3, HADHB, HAUS7, HAUS8, HCFC1R1, HEATR3, HELLS, HELZ, HES1, HES2, HGS, HMMR, HOXC13, HPRT1, HPS4, HSPA4L, HYLS1, IER3, IER5, IFT25, IGF2BP3, IGFBP5, IL17RC, ILDR2, INAVA, INPP4B, INPPL1, IQCJ-SCHIP1, IRF1, IRF6, ISG20, ISOC1, ITGA3, ITGA6, ITGAV, ITGB1BP1, ITGB4, ITGB5, ITGB6, JAG1, JAG2, JUN, JUNB, JUP, KCNK2, KCTD6, KDM5B, KHDRBS3, KHNYN, KIF11, KIF23, KLHL24, KLHL8, KNOP1, KNSTRN, KPNA2, KRT16, KRT17, KRT6B, KRT6C, KYNU, LAMA3, LAMB1, LAMB2, LAMB3, LAMC2, LCE2C, LIN52, LIPG, LMCD1, LMNB2, LPCAT2, LRIG1, LRP8, LRR1, LRRC49, LRRC8B, LRRC8C, LSM10, LTBP2, LYAR, LYSMD2, MACF1, MAD2L1, MAF, MAMLD1, MANBA, MANEA, MAP1B, MARCKSL1, MASTL, MATN2, MBOAT2, MCAT, MCL1, MCM10, MCM2, MCM3, MCM4, MCM5, MCM6, MCM7, MCM8, MCRIP2, MED15, MELK, MEX3B, MFAP5, MFSD1, MLH1, MLPH, MMP10, MMP13, MND1, MNDA, MNT, MOCS2, MRE11, MRPL20, MRPL3, MRPL58, MRPS31, MSN, MSRB1, MT1A, MT1F, MT1G, MT1X, MT2A, MTMR11, MTSS1, MUC16, MXD1, MYADM, MYB, MYH14, MYO10, NACC2, NAMPT, NASP, NAV2, NBPF20, NCAPD3, NCAPG, NCOA6, NCOR2, NDC1, NDC80, NDUFA6, NECAP1, NECTIN4, NEIL3, NEK7, NET1, NEURL1B, NEURL3, NHS, NIF3L1, NOCT, NOL11, NOLC1, NOP16, NOP56, NOTCH3, NRBP1, NSMCE4A, NT5E, NUDT5, NUMB, NUP107, NUP88, ODC1, OIP5, ORC6, OSBPL10, OSBPL7, OSGEPL1, OXNAD1, P4HA1, P4HA2, PAICS, PAK1IP1, PALMD, PANK2, PARD6A, PARP8, PARPBP, PCED1B, PCLAF, PDCD2L, PDGFB, PDLIM7, PDSS1, PECAM1, PEX11A, PFKFB3, PFKFB4, PFKM, PHF13, PIK3IP1, PIK3R3, PLA1A, PLEK2, PLK4, PLOD1, PLOD2, PLXNA3, PMEPA1, PMP22, POC1A, POC5, POFUT2, POLA1, POLA2, POLE2, POLQ, POLR1E, POLR3G, POLR3K, PPARD, PPFIBP1, PPP1R13L, PPP4R2, PRC1, PRELID1, PRIM1, PRKAB2, PRKCZ, PRMT5, PRR5L, PRSS22, PSIP1, PSMA3, PSMC3IP, PSMG1, PSTPIP1, PTDSS1, PTGR1, PTGS2, PTK7, PTPRE, PTPRR, PYGL, RAB6A, RAB8B, RAC2, RAD51AP1, RAD51C, RAD54B, RALGDS, RANBP1, RAVER2, RBBP8, REC8, RFC3, RFC4, RFC5, RIOK1, RIOX2, RMI2, RND1, RNF183, RPL26L1, RPS6KA5, RPS7, RRAS, RRM1, RRM2, RRS1, RSRC1, RTL8C, RTN2, RUVBL1, S100A2, S100A7A, SAAL1, SACK1A, SAMD11, SAP25, SCD5, SCG5, SDC1, SDC4, SDHAF3, SEC14L2, SEH1L, SEMA4B, SERPINA3, SERPINA5, SERPINB5, SERPINE1, SERPINE2, SESTD1, SETBP1, SEZ6L2, SFXN4, SGO1, SH3KBP1, SH3PXD2A, SH3PXD2B, SH3RF1, SHOC1, SIGMAR1, SIK1, SKIL, SKP2, SLC16A3, SLC1A3, SLC25A19, SLC25A33, SLC25A37, SLC27A1, SLC27A2, SLC27A4, SLC40A1, SLC43A3, SLC5A1, SLC6A16, SLC6A8, SMAD7, SMC3, SMC4, SMOX, SNAI2, SNRNP25, SOCS2, SOX4, SOX9, SPAG11B, SPATA31H1, SPC25, SPDYA, SPINT1, SPRR2F, SPRYD4, SPTSSB, SRM, SRRM2, STAMBPL1, STARD7, STX1A, SUCLG1, SULF2, SVIL, TBC1D31, TCP1, TEDC1, TEDC2, TES, TEX2, TEX30, TFDP1, TGFBI, TGM2, THBS1, THBS3, THEM6, TIMELESS, TIMM10, TIMM21, TIMM8A, TIPRL, TK1, TMEM126B, TMEM158, TMEM38B, TMEM63B, TMPO, TNC, TNFAIP3, TNFRSF21, TNK2, TNNI2, TOMM5, TOPBP1, TOX3, TP53INP1, TPM2, TRAPPC4, TRIP10, TRIP13, TRMT11, TRPV6, TRUB1, TSC22D1, TSC22D3, TSEN15, TTF2, TTYH3, TUBA4A, TUBB3, TUBB4B, TUFT1, TULP4, TYMP, UBASH3B, UBE2T, UBIAD1, UBR7, UBXN8, UCHL5, UGP2, UHRF1, ULK1, URB1, URB2, UTP18, VASP, VEGFB, VEGFC, VIM, VRK1, WDHD1, WDR77, XPR1, YEATS2, YPEL5, ZC3H7A, ZDHHC14, ZFC3H1, ZFP36L1, ZIC2, ZNF212, ZNF281, ZNF438, ZNF644, ZNF709, ZWILCH, ZWINT
